Paper: PMC6028434
Source: Rummagene, which extracts columns of genes from supplementary tables. Genes are given as human symbols even where the study used another organism, and not in the table's order.

Column: 41540_2018_Article_57.nxml--Gene
Caption: Among the genes in the significant HiCc pathways, we found 5**1**  cis-eQTL in HiCc pathway genesABCC6ABCG2ABCB1MPHOSPH9PRKAG2ALOX12GPX7CYP2C19EPHX2CMA1ARMC9PARP1CCL4RNASET2RC3H1IL18IL4RMIR4315-2+ PLEKHM1P + MIR4315-1 + PLEKHM1PAK7METAP1CADM3SENP1TUBA8UBA6LOC285954LBX1BTNL2HLA-DQA1HLA-DRB5ATP13A3PLA2G2AAGAAP3S2BCL2L15C2orf62FGF23FGF9CAB39LMICBKLRC1NLRP3PTTG2SPINK8LDHCSUCLG2STAG1RASSF5TLR6MMP27
Genes (48): ABCB4, ABCB9, ABCC6, ABCG2, ADCY4, ADH4, AGA, ALOX12, AP4B1, BTRC, CAB39L, CCR6, CDC25A, COL2A1, CYP2C9, EPHX2, FCER1A, FGF23, FGF9, GLI3, GNRHR, GP5, GPX7, HLA-DRA, HLA-DRB1, HLA-DRB5, HTR2B, IKBKE, IL18, IL21R, ITPKB, KLRC1, LDHC, MICB, MMP7, NFATC4, NLRP3, PAK5, PCCB, PLA2G2A, PRKAG2, PTTG2, SERPINC1, SGCA, SLC11A1, SUCLG2, TLR6, TUBA8

Column: 41540_2018_Article_57.nxml--Closest_gene
Genes (47): ABCB1, ABCC6, ABCG2, AGA, ALOX12, AP3S2, ARMC9, ATP13A3, BCL2L15, BTNL2, CAB39L, CADM3, CATIP, CCL4, CMA1, CYP2C19, EPHX2, FGF23, FGF9, GPX7, HLA-DQA1, HLA-DRB5, IL18, IL4R, KLRC1, LBX1, LDHC, METAP1, MICB, MMP27, MPHOSPH9, NLRP3, PAK5, PARP1, PLA2G2A, PRKAG2, PTTG2, RASSF5, RC3H1, RNASET2, SENP1, SPINK8, STAG1, SUCLG2, TLR6, TUBA8, UBA6
